Source: Rummagene, which extracts columns of genes from supplementary tables. Genes are given as human symbols even where the study used another organism, and not in the table's order.

Genes (2145): FAP, FAF1, ZMAT3, AGGF1, CASD1, TMTC2, COP1, PGM1, EVC2, UBAP1, KAT6B, CDC42BPA, RAP1GDS1, ASAH1, ATG10, TEF, DENND5B, CCDC117, DGKD, RASGRP1, DNAL1, ADAM10, PIK3C3, MPHOSPH9, PSMD2, ERP44, HNRNPAB, CCNB1IP1, MCCC1, ATP13A4, SOX5, METTL3, ADIPOR2, DLC1, ZNF789, UCHL5, ZNF248, LMBR1, TARS3, KIF13A, BTBD8, GANAB, USP36, SH3GL3, NMD3, DOK5, LCLAT1, ACTR6, IARS2, GTPBP10, UCHL3, CCT3, CROCC, PAK1IP1, MB, SSR1, RAD51C, GUCY1A2, MAN1A2, ANKS1B, CEP350, MED23, FLVCR2, CAB39L, IFT122, LRCH2, ARHGAP26, CDC14A, RC3H1, ARF1, FCHO2, NCOA5, FNDC3A, ZDHHC3, TTI1, TSC2, CCDC50, HIPK1, ABCA8, BICRAL, RNF111, TTC39C, SMARCC1, SENP2, PRDM4, GTF3C6, HIBADH, RASA1, PPIG, MUS81, DNAJC2, PDK3, UEVLD, LONP2, CDK17, CLK1, PPP2CB, CSGALNACT2, DPY19L4, ATG4D, DST, CWC27, SDE2, RNF10, PHF21A, AP3D1, FAM149B1, EIF2B3, CLASP1, LRP4, KLHDC2, TFRC, ABHD17B, PTAR1, NAGK, RPAP3, ODF2L, SORBS1, FEZ2, TRIP12, METTL17, YTHDF2, HMOX2, PDPR, PPP5C, PRPF40A, SNRK, CD46, MRM3, AP5M1, AKAP8, SLC46A3, SNX24, FRMD4A, GTF3A, ARHGEF7, TBC1D4, ARMC2, DGKB, MADD, ASH2L, EDC3, TBC1D19, RASA2, CHD8, YY2, PPFIBP2, HIF1A, CYTH3, FLVCR1, TENT2, SLC38A11, ARHGAP12, DBP, SLC39A13, PSMD14, OSBPL2, SAE1, COG4, MPDZ, SLC20A2, ZDHHC7, PSD3, STIM1, ECHDC3, DNAAF5, RB1, ST8SIA4, GCN1, COQ8A, ABCD3, STARD3, ANKRD46, RTF2, SNAP47, NPRL3, ETFA, SLC9A2, ST7L, STK11IP, FGGY, RRP12, GHR, UXS1, RBM22, AP2A1, ZNF77, DTNB, CBL, USP12, SRP68, EP300, CTPS2, ATP9B, CBLC, HADH, ITIH5, CPLANE1, PALMD, STIP1, SETBP1, CAAP1, ASRGL1, IFFO2, CCDC9B, ANAPC7, FAR2, TXLNG, HABP4, CDKL3, CSTF3, TTC13, ABRAXAS2, EPS15, MYO9B, MTMR8, TMEM117, CEP128, DDX46, RPS6KC1, MYO6, PSMC2, ADAMTS17, KCNH1, UBAP2, PAPOLA, TMEM50A, WWOX, GLI1, CNNM4, LRIG2, PTDSS1, AGL, PNPLA4, COG2, RBM26, TTC21B, OXCT1, HEATR3, MYH1, YME1L1, IFFO1, SMYD2, ADPGK, CHSY1, TOPBP1, ADGRL3, PARL, LDHC, NKIRAS2, PSMA4, PARG, BTBD1, KLHDC4, PLCB1, TMEM131, ACO2, EXOSC10, CWC22, FN1, CIRSR, SERPINE2, SIN3B, RUFY3, FBN1, AUTS2, TSPAN31, RBFOX2, TAF9B, POT1, ZNF568, UTP6, TFCP2, ARHGEF10, SSH1, MFSD11, MLF1, RNPS1, AXL, HAUS2, IPO7, RRM1, CUX1, TSNARE1, NPC1, RTKN, RAPGEF1, VIPAS39, ADAMTSL4, UBP1, RSF1, SCAP, FNDC3B, CLASP2, YTHDC2, POLR1A, AATF, ADSS2, VIRMA, OSBPL9, RELL1, SYNE1, MEF2C, DCLRE1B, TIMMDC1, RBM27, GAPVD1, EIF2AK3, SPATS2L, AMPD1, CACNA1H, SASH1, NUP153, PSMD4, TLE1, TUBGCP5, NFXL1, LNX1, RPS6KA4, RHPN2, FAM13A, ESD, ATP23, TMEM41B, GOLGA5, POGZ, BOLL, NCOR2, COQ3, TRAPPC8, GTF2H2, MED17, RALGAPB, RTEL1, ITGAV, ACACA, ATP5PB, FBXL20, RALBP1, MAGI1, C2, USP33, RYR3, RAD18, PLAA, TBC1D12, NSD1, GADL1, HTRA1, GPRC5C, MED13L, ZCCHC8, TMEFF1, BOC, LMNB1, UBAC2, PADI2, PDE8A, INTS12, ELP4, PRRC2B, DDAH1, PDZD2, PDE1C, CCNT2, NCKAP1, ABCA9, TTC7B, OCEL1, ELP3, VPS13C, PPA2, SPG21, SPIDR, FOXK2, IPO8, GRK2, CSNK1A1, SSB, SLC71A1, ZNF10, QPCTL, PITRM1, DHX36, DYNC2I1, COA8, WDPCP, PLEKHH2, MAST2, CD151, CD38, ZNF81, KITLG, ABCA1, APPBP2, HSPA9, ORC2, SDF4, PLXDC1, INTS10, TTC28, CAD, CAMSAP2, LMBRD1, TFB2M, ARIH1, CEP70, RSRC2, SLC25A24, PIK3C2A, WASHC4, MAP3K3, OGFOD3, CLEC16A, PRMT5, PRSS12, PFKFB2, NFIB, CCNY, RAB28, ZCCHC17, GYS1, DLST, RTTN, BAZ1A, LIMS1, SDHB, MICU2, PPP6R1, TOP1, USP31, SERAC1, COX5A, CTNNB1, SLC30A7, BAZ2B, ACSL4, AMFR, SUSD1, UBR1, VDAC2, NCOA6, AFG2A, SUPT6H, LRRC39, NUP155, PAK1, DCAF15, CSE1L, CCPG1, EEF1AKMT2, FOXN2, COPS7B, ITPR2, CTDNEP1, BRD7, CHD9, NEK9, DIP2C, RSRP1, SPATA6, RDX, E2F6, ZNF451, PLPBP, NEMP1, CDK8, PLCG2, KANSL1, ANKHD1, COX15, TAX1BP1, KATNAL1, MCCC2, AKTIP, TPM2, KDM5C, LEMD3, NOX4, TRIM2, MRRF, INTS6L, SESTD1, INTS2, SDK1, PPP1R21, MBTPS1, PROSER2, HYCC2, KIF2A, NASP, BMAL1, PSMB1, SLC37A3, UNC13B, NECTIN3, JAK2, SLAIN2, DENND4B, SEH1L, HSPG2, MAPKAPK5, LPIN1, NEO1, ERMP1, EIF3M, PHF3, ITSN2, RACK1, ESYT2, OGDH, GRAMD1B, ADGRF5, ZNF253, AGAP1, FBXL5, PDZRN3, MTMR10, PGM2, EML1, KLHL3, PWWP2A, STK3, USPL1, PPP2R5E, ACSS3, USP1, NPTN, CRTC3, MDN1, RAD17, ELP2, VRK1, TOGARAM1, TOP2B, ST3GAL5, TCP1, HELQ, SNF8, GINM1, VWA8, FHOD3, UGP2, INTS15, DHX38, DDX49, ZC2HC1A, ZDHHC20, RRP36, PTBP3, IFT74, TBL1Y, ZNF521, YBX3, ATRX, RPN2, CEP57, AKAP13, MIA2, GGA1, SCLT1, EXT2, VPS39, TNRC6A, ERO1A, GTF3C3, RC3H2, DAP3, TUBG2, ZNF33B, JPH1, TULP4, MECR, ANO6, BAG1, CRYL1, TBCEL, PALB2, TRAF7, CNN3, RIMOC1, HARS2, WDR70, ISOC1, VAV3, SMG7, LPGAT1, CPSF2, CBLB, ADCY1, TNRC6C, MAPK14, GNL2, INSR, BTBD10, CEPT1, MAPK8, NMRAL1, PHF20, ZMYND11, LACTB, PDIA5, HEATR5B, ANAPC16, PRPF4, VARS2, ADGRL2, SCAPER, SUSD6, SLC22A23, TMC7, PNPLA8, ANK3, TM2D1, URI1, SEC24A, PANK3, LTBP4, CSNK1G3, FOCAD, COQ9, SPECC1, TASOR, IL15RA, GARNL3, DNMBP, AMPD2, IFT38, ADAMTS6, CBFB, MDP1, ERI3, DNASE1, CMTM3, SLC36A1, PAPSS1, TMEM91, WDSUB1, CEP162, ANXA4, ITM2B, PRIM2, ARHGEF12, PLCE1, PALLD, CUL4A, SP3, RNPEP, ESCO1, TPST1, KDM3B, EIF4E2, SLCO5A1, EXOG, PIGK, BRIX1, DIMT1, ACTR3B, ARPP21, DENND4A, SLC39A10, TLE4, NEK4, EEFSEC, IMPACT, ATRNL1, PBX3, TBC1D23, GNL3, FBXW7, FAM114A1, ATP6V0D1, PAIP2, RP2, ESF1, FASTKD1, AQR, ZFYVE1, OSBPL6, CEP89, PIGH, PHKB, RXYLT1, KAT2B, LYST, ATG4C, CTNNBL1, PDAP1, TRMT2B, CCSER1, XYLT2, RAP1B, FARSA, MVB12B, MAN2A1, WDR44, ATM, CIITA, PAFAH1B1, AAGAB, DDX17, MYCBP2, SMARCD1, SNX14, MAOB, ANKS1A, FUT8, DHX40, CRKL, HCN1, SEC23A, GCAT, KANSL1L, DNAJC6, NCOA3, ADAM32, KLHL27, XPO4, LGALS14, DISC1, NAA16, FAM120C, HYCC1, LCORL, WDR74, RCOR3, PPIL4, SEC23IP, USP35, EYA4, THAP4, CDYL, ACTN3, SGCA, TAF1, UCKL1, METTL6, MCRIP2, EGF, CUTC, NUP54, ACTA1, HSP90AB1, PATZ1, IPO4, TCEA1, NCAPG2, ERGIC1, RNF149, NLK, DPM1, HSPH1, HERPUD1, NINL, KDSR, CUL2, ILKAP, NUAK1, MORC3, SPRED2, LDB2, FGD6, GOLGA4, CELF1, METTL4, SPEN, TNNI2, NUDCD3, NEK1, MGAT4B, PSMD5, GLE1, ERBIN, IREB2, TPRG1, CNIH4, AIMP2, ZNF124, CECR2, IMPA2, GABPB2, ZBTB35, FOXP1, TRMT1, SNX4, FAM135A, SGMS1, ZNF644, NLGN4X, RNF8, ZBTB25, SNX5, ERGIC2, RGS22, USP16, LDLRAD3, NSUN2, STRBP, LAMP2, ARHGAP10, GPD2, RUVBL2, ADPRS, PRKACB, AKAP10, ASCC1, FBXO30, MTARC2, PDE10A, STAC3, RILPL1, POC1B, SLC35A3, GRID1, PRKDC, ZNF337, UBXN7, SMO, DNAJC1, BRCA1, CLTCL1, GALNT17, DLG1, HSPBAP1, FIP1L1, ATG7, MAMSTR, NR2C1, SLF1, CCT4, DYNC1H1, REEP1, LARP1B, EFCAB7, PICALM, HOMER1, ZNF184, RARS2, MRPL3, MED30, REPS1, PARD3B, SMYD3, THPO, JMJD1C, BICC1, RPRD1B, GPBP1L1, NFATC2, PELP1, MRE11, FNIP1, NRK, PDS5B, PRTFDC1, BCL6, STK17A, RNF114, ATPAF2, CDC123, USP10, RNF38, EPN2, FKBP8, RPL4, RCBTB1, DENND2C, ELOC, FOXRED1, DCP1B, AGAP3, CEP85, WDHD1, FNBP4, ZC3HC1, TADA1, PERM1, KLHL7, ZNF567, RUNX1, ZFHX3, TMED2, KMT2E, NAB1, ZNF607, TTC19, KIF1B, LOXHD1, VBP1, PUM1, STX12, CRLS1, ADAT1, FGD4, CCDC138, RSBN1L, OSBP, NCKIPSD, AP3S2, MFAP1, TMEM87B, LATS1, SART3, ABCC4, SAAL1, YEATS2, NECAP1, MAP4K5, RBMS3, PGBD5, COPG1, STAU2, PPP2R5A, VPS13B, SLC25A20, CAP2, KRIT1, SLC44A4, SLC36A2, SULF1, PKN2, DNM1L, ZC3H7A, RELB, PRDM10, HNRNPLL, KDM3A, TMEM64, AVL9, RAB3IP, SDCCAG8, VPS72, SS18, CCT2, STK39, SETD7, HNRNPL, NSMCE2, WDR41, POFUT3, RMDN1, CS, FER, PDE4A, FAM13B, ACSS1, PTBP2, CMPK1, TC2N, ATP2A1, FCHSD2, TMEM120A, COL4A3, SNX6, BANP, OSBPL1A, BNC2, ZFAND6, EIF2D, SOX6, FBXO4, PI4KB, RNF168, CPEB4, CYLD, POLE2, TECRL, POLI, PHYH, FBXL17, KTN1, UBR4, ANKRD13A, PANK2, CFLAR, ARPC2, ZSCAN26, TERF2, PDS5A, PHLDB2, EPB41L4A, R3HDM1, SUZ12, IMMP1L, SHKBP1, FAM117A, MIDN, WDR7, RTN4, TSPAN15, CHCHD3, TVP23B, ACAD10, FBXL4, EYA2, FCSK, CCDC90B, SLC16A10, TRIM66, ZNF267, EDEM3, ATE1, UGGT2, EHMT1, FAIM, ABLIM2, BIRC6, AXIN1, SPDYA, SLC22A3, GNPDA2, NARS2, CASK, KANSL3, EIF4G2, PMS1, PPP6C, MCM10, MARK4, SENP6, MCPH1, LLGL2, EML5, NRP1, ADK, STRN, PSMD3, GNB4, SH2B2, CNNM2, SUPV3L1, STT3B, DOCK7, ZNF280C, NFKB1, CDK13, ARFGEF1, MASTL, TP53BP1, NR4A3, PPM1G, OPA1, RIC3, AHI1, SLC4A7, TBC1D14, ZMYM1, WDR59, KIAA0319L, SPART, FRMD4B, SMN1, PLEKHM2, DNAJC13, DHX30, FAM193B, CELF6, GINS1, USP47, SLC25A32, ANKRD2, TRAPPC13, SPAG16, ENPP1, PAN3, GXYLT1, FAM194C, CGNL1, UGGT1, SEC24B, MVP, SACM1L, ADAMTS19, BRMS1L, CFAP263, SYNE2, NDUFB11, LANCL2, DERL2, LRCH1, CIBAR1, TACC2, MYBPC1, TUT7, MALL, XPO1, MAP3K13, MAPKAP1, ANXA7, CSDE1, PSMA3, GPHN, MAP2K4, RTN4IP1, RAB5A, NOP58, NPHP1, CNOT7, CNTN6, TTC5, CCT6B, PDIA6, ZFR, SP4, PRCP, SLF2, PRKCQ, LUC7L2, XPO6, CCNC, USP48, ZNF362, FBXO7, TATDN1, SPIRE1, ZCCHC7, DDX21, FBXW4, ACIN1, ZC3H4, ATP2C1, TDG, BBS5, ZNF484, TJP1, ACVR1B, SPG11, UHRF2, TGFB1, SOBP, XRN2, RPRD1A, GUCY1B1, ANKRD26, ADCY10, RAB18, XRRA1, KDM5B, DDX50, PTPRA, CCDC134, MYO18A, DPYD, AUH, ACOT13, PECAM1, MIER2, PPP3CC, TMOD2, DNMT3A, CTBP2, POLR3B, NHLRC2, ASIC3, HERC3, MTPAP, NPEPPS, HERC4, RNF138, RUNDC3B, FAT1, HERC2, TLK2, SUFU, MTM1, PIGU, YTHDF1, RPS6KA2, PLA2R1, CREB1, SWT1, KHDC4, RPS6KA5, APLF, RIT1, ABCG2, ATP6V1H, MTX2, TRIM37, MAP2K5, CCAR1, AGTPBP1, ERBB4, SEMA6C, BFAR, UBE3D, MLH3, CPAMD8, PDGFRL, DENND6A, DARS2, MRPL47, PYGM, SEC61A2, MBD2, PPL, FKBP3, MEF2A, CARD8, WDR27, CRAT, OXR1, TMEM33, MYL11, RAB23, RECQL5, HDAC5, MTCL2, ASXL2, TNNT3, CASC3, ZHX1, MCUR1, CYP39A1, RNF130, SCPEP1, LUC7L, SAMHD1, OLA1, HNRNPA2B1, RTN3, UBAP2L, VPS33A, SETDB2, CALCR, SNX13, LAMA2, TUSC3, RNF170, CEL, KY, DCBLD1, PDHX, TADA2A, ADCY2, ABCA10, NF1, PPARGC1A, EPS8, DPH1, PGM2L1, LYAR, DDX52, SRF, MINDY3, KIF3B, ANKRD24, GAS7, TMEM59, GOLM2, TCERG1, LCMT1, PRKCA, CNKSR3, TARBP1, SLC7A9, ULK2, USP42, RIOK3, RBM23, TMX1, L2HGDH, MTIF2, LARGE1, GMPS, ATP11C, SETDB1, TSG101, CCNF, IKBKB, SUV39H2, IRAK3, BPTF, ANKAR, RAB2A, PARP2, PDLIM5, ADAM9, RFC1, PLS3, BDP1, RGS3, MALT1, RAD9B, TMEM131L, GALNT14, SMAP1, IPO9, GTF2F1, KLHL12, PPP6R3, FOXP2, GIN1, TMEM44, LRRFIP1, EMC2, RUSC2, SEC23B, CTDSPL2, EXOC5, MBOAT2, SFMBT1, CHD6, SDHAF2, RAPGEF2, ELMOD3, SMARCAL1, RERE, GMIP, LARP4B, LDHA, USP8, TXNDC11, ST3GAL6, GTF3C1, RPRD2, PCSK5, CAPN1, TMTC1, AKT3, PHF6, TMEM38B, RREB1, PPP3CA, PPOX, GPBP1, SCMH1, DERA, HDAC9, SPTLC2, MYBBP1A, MIPOL1, MACROD1, PRMT7, BCLAF3, PPFIBP1, ARHGEF10L, DDB1, LMF1, SETX, ZFPM2, ACVR2A, TGS1, DNM3, IPO11, EVI5, CDC50A, CDC27, SRGAP3, CCDC91, OMA1, AKAP9, ATXN2, YY1AP1, CLIC2, SRC, STT3A, FRG1, RNF216, HEATR5A, PPP1R13B, TTN, CSNK1G1, PHACTR4, TOP3A, DRG1, VAMP3, SIRT1, MORF4L1, NUP214, PGM3, TRIM35, RPIA, HNRNPM, MCM8, DYSF, ATXN10, RABGAP1, PSMA1, GPATCH4, FXR1, NELFB, SLC9A9, ANXA6, THSD1, GATB, SIDT2, STX6, DTWD1, DMD, CCM2, SMC3, TMEM135, PPME1, MTRF1, CDK5RAP2, GPT2, VPS8, NMT1, UQCC1, PREP, LMO7, NR3C1, CFAP70, TNKS2, GGNBP2, KLHL20, WHAMM, FBRS, SATB1, PHTF2, M6PR, RAP1A, KDM8, COG6, MNAT1, ZNF608, SNX2, APLP2, PDSS2, ZNG1A, TMEM192, ALDH1L1, DROSHA, DES, DENND1A, APOOL, TBC1D31, TUFT1, BZW2, ECE1, PPP3CB, ZNF687, KIAA1217, LARP4, ZSWIM6, OS9, GMEB2, ECPAS, NALCN, CNEP1R1, POLR3A, ARCN1, MSS51, UIMC1, IFT52, ASCC2, MYH3, EIF2B5, CLPB, MIB1, DOCK4, PATL1, COG5, TCF4, MED14, RAF1, ABCB10, TBCE, CYSTM1, PITPNB, KARS1, INTS4, TYMS, TDRD3, MTHFD1, BCAR3, FILIP1, TPCN1, MTMR12, LRRC28, KDM4B, MANBA, MTMR14, EPHB4, FUCA1, DPH6, ANGPT1, TPH1, NFATC3, TSPAN7, ATP2A2, TMEM181, KLHDC1, HTT, DICER1, LRRC58, GTF2I, FMN1, HADHA, HAT1, SEMA3C, API5, SCN1B, PABPC3, STX8, SARAF, PPP4R3A, SLC25A26, TBK1, NUP98, ZNF335, EHBP1L1, CAPN3, TNFRSF19, ERBB2, PHF8, NAV3, MYO1B, IFT43, RRAGD, WIPI1, CNTLN, PHIP, SLC35D2, PIK3R3, MET, MYH2, DYNC2LI1, FAM117B, TBC1D1, FAM120A, SSH2, VEZT, MBNL1, NUP133, LIPE, COG3, MTREX, GFM2, COQ5, NDUFAF5, SPEG, RPN1, PTPN12, AIM2, HECTD1, MITD1, SNTB2, AKAP6, SHC3, RBM4B, PHLPP1, CAMLG, LIG3, INTS9, PIK3R1, CYP20A1, RALGAPA2, FARP2, KCNN2, DCAF6, ZCCHC2, SRSF4, NXPE3, CEP63, UBE2W, ANP32B, SHCBP1L, SUCLG2, ELF2, THADA, RAD23B, HUWE1, GLG1, DENND1B, NME2, NMI, CLSTN1, GNAQ, WDR1, ERCC6L2, NSL1, QTGAL, CHD4, HSCB, VPS13A, PRDM5, CELF2, ARMC1, DHX37, ATP5F1C, MPP3, ZFC3H1, SLIT1, STYXL1, RSU1, UPF2, REDIC1, ENOX1, SMARCAD1, NBAS, CUL3, AGPAT1, GCFC2, DHX29, VWA3B, PACS2, PPP2R1B, NRAP, PRUNE1, ADAMTS9, ZDHHC2, CMAS, DNAJB6, PBX1, KCNMA1, ZNF398, AP4M1, CLIP1, PIP4K2B, TTC8, NCOR1, CARM1, CUL7, ASB7, MIER1, RIMS1, NEDD1, ANO1, C5, MAP3K1, SRPK2, RNGTT, ZCCHC4, FBP2, PSMA5, RBPMS, FANCM, GOT2, FHOD1, PARD3, CD2AP, PFKM, GRB10, NKAP, UQCRC2, LAPTM4B, KAT6A, EEPD1, BEST3, UBTD2, FH, CNPY2, GLYR1, CHD7, ASAP2, ZNF713, CYFIP1, DEF6, ZNF230, TNKS, EIF4A3, ANKFY1, GNB1, FBF1, ATOSA, TPM1, NUP88, CCDC7, STK10, CLIC4, HAGH, COMMD4, JKAMP, PNN, MAPK1, CEP290, ANKRD39, TIMM23, SF3B3, CHEK2, DDX55, HACD1, PRPF18, TENT4A, BABAM2, KDM1A, IKZF1, SEMA4B, SPICE1, TNPO1, ZZEF1, L3MBTL4, PLOD2, GIGYF2, MYL2, KIF27, SHPRH, NVL, NUDT9, ZNF160, SLC8A3, SCARA3, ECD, STK4, MCTP1, SNRNP48, MRPS35, SECISBP2L, ZNF140, KDM1B, QTMAN, MSH3, SEC31A, WAPL, LRP11, MIGA1, MKLN1, ANAPC4, TTC3, CBLL1, COPS4, HDAC10, ECSIT, TRMT1L, ABCA3, ZNF823, PNISR, NAE1, GRK3, TM9SF1, UCK2, TIA1, TMEM87A, ADCY5, LRWD1, FHL1, KATNA1, ERCC8, ATG14, SLC38A6, PRELID2, RNF19B, ETFDH, PDSS1, CABYR, LCOR, HBS1L, NCOA2, SMG5, FLNB, FAAH2, NEDD4L, NRDC, MARK3, SIN3A, SWAP70, XPO5, KLF12, WDR37, CANX, BMPR1B, DCAF10, PPP2CA, GUCY1A1, TRIP11, AP3S1, SNX1, MMP28, ANKLE2, MED6, OSBPL11, GSK3B, EIF4H, PTPRG, CDC16, METAP2, TMEM245, TANK, OBSCN, GBF1, SVIL, CBFA2T2, CHD1, XPO7, NBN, HOOK3, USO1, DDX19B, NAP1L4, VPS35L, POLR2A, PEX7, KIF16B, ATF1, UTP14C, PTPN13, TCEA3, GKAP1, SAFB2, PCNX1, MCF2L2, TENT4B, ACTR1A, IL33R, ITFG1, DIPK1A, EZH2, HSPA1L, ZNF143, DCUN1D4, EIF3H, SCN2A, PDLIM1, POLR3C, SAXO6, ASF1A, CWF19L2, NCOA7, EXOC2, NEDD4, ANKRD12, LBR, NFAM1, PARP9, GPATCH3, TGFBRAP1, CARF, DUSP1, VPS45, TRPC4AP, SCAF8, NCAPG, PYROXD2, SCNM1, ACAT1, SPECC1L, PRIMPOL, SNRNP40, BRWD1, ACAP2, ZMYM2, BCLAF1, RCC1L, ZNF430, PIKFYVE, DHDDS, OSBPL10, RHOT1, ZDHHC17, NSD3, DDX3X, NTRK2, NUP35, PDE1A, NOL10, VAPB, ZC3H14, WDR48, GNA12, COPG2, ATXN2L, TTC17, CNBD2, LYN, CLCC1, CLNS1A, ZUP1, IFT81, IMMT, NAPA, SLC17A5, ZZZ3, ME1, NBR1, WAC, EDEM1, RNF214, RSRC1, PPP1R9B, TP63, RNASEH2B, WSB1, DNM2, EPC1, OCIAD1, GK5, SOAT1, ACADM, ANAPC2, EIF3D, EPSTI1, SLC15A4, ILF3, FAM161B, CRLF3, ITGB1BP1, RHEB, PPP1R12B, KIZ, CLK4, NAPB, PSMD12, DOCK3, PCGF6, LONP1, PITPNA, ABCD2, LRPPRC, DECR1, SMURF1, TP53BP2, SF3B1, RNF126, ZNF462, PLXNC1, RANBP2, PLBD2, MAP4K3, GNAO1, LSM11, PAX3, RPUSD2, RFTN1, RARS1, SMARCA5, PITHD1, MEMO1, NUP160, EXOSC7, SAFB, MEGF10, DGKH, PSMC3, SPTLC1, TRRAP, DOCK9, RPAP2, PACRGL, CACNB1, FAM184B, ANKRD42, TRIM4, PPP2R3C, KCTD3, PUS7, ABCB4, ABCC2, RALGAPA1, CNTROB, AHCTF1, NFATC1, ROCK2, NIPBL, MED1, EEF1AKMT1, RNFT1, EXOC6, MLLT10, AFTPH, NT5C3A, ATF7IP, ZRANB1, ZDHHC21, MND1, ATP6V0A1, HDAC4, NFYB, INPP5A, STAM, USP28, NAPEPLD, WBP11, NSUN6, MLLT3, FILIP1L, HSPA14, ATP1B3, ZNF236, UBLCP1, RTF1, APBB2, SFXN4, NDUFS4, ARSB, INTS8, TULP3, PDCD10, UBE2E2, HNRNPC, PCBP4, GCLM, S100PBP, ARFGEF2, RIOK1, AMN1, CRTC2, MGAT4A, LDLR, PRMT2, PRKAA1, NSF, PPIE, SCFD1, BBS9, TASP1, SYPL1, CCDC126, TMEM165, TRMT10A, EPHA3, LAMB2, MBOAT1, NIN, PPM1B, DHRS1, SCAF11, SEC63, PPWD1, AHCYL2, ARID2, PIP5K1C, UBE2G1, SYNRG, RANBP9, ACOX1, ANKIB1, ATP9A, GDI2, SPPL3, DHRS3, MYOZ1, MRPL10, PPFIA1, USP25, STAU1, CDK12, ARFGAP3, MKRN1, UBA2, NCAPD3, DOCK5, SBF2, FBXO11, FGFR1, BTAF1, PECR, FRAS1, KIDINS220, ATP5MK, SLC15A2, PNPT1, PHF12, ANKRD28, KIAA0232, NMNAT1, BCHE, ABCF1, DPF3, PRPSAP1, ST14, EI24, CAPG, RB1CC1, MYOM2, INTU, FBLN1, RAD21, UTP20, DDHD2, RYK, IFT172, POLB, RBM5, FANCL, DHX34, TSNAX, CA8, SYF2, HP1BP3, EIF3E, GBE1, SSBP1, LMOD2, PDIA3, NPAT, DOCK1, RBM25, LUC7L3, SUPT3H, GPS2, SND1, PREX2, EZH1, P4HB, PEX6, RBMS1, MYH4, CHD1L, RAD54B, CDC42BPB, STXBP3, AHSA1, PAPOLG, CC2D2A, WDFY2, ZMYND8, CLMP, USP9X, PPIP5K2, CWF19L1, ANKRD13C, PIP4K2A, BMPER, CFDP1, RUNX1T1, RINT1, SLC25A40, TLK1, GNAI3, SUGP2, ANO5, MTSS1, PARP8, SKIC8, GLRX3, IARS1, MTCL1, UBE2Q2, EYA3, ZBTB11, RNF169, ARL13B, ERC1, PBLD, XPA, HECTD2, UBR5, CDC14B, KDM2A, AEBP2, SLC30A6, POC5, CALCOCO2, ITGA8, EIF4ENIF1, KALRN, SFMBT2, FANCB, GAN, SLC38A9, ST13, STPG4, ZNF225
Column: aging-07-0903-s001.xlsx-rheMac2_circRNAs-Unnamed_80
Caption: view shown in Fig. 1B. A full list of the circRNAs identified is provided (**Supplemental Table S1**)  Combined circRNAs identified in skeletal muscleList of circRNAs identified from sequencing 24 samples at ∼20 million reads per sample; circRNAs were included if there were two or more instances of junction-spanning reads; in cases of 1 read, if the deeper libraries also contributed a read, those circRNAs were also included and were marked with an asterisk (*)

Genes (625): USP4, SYNRG, KIAA0319L, RERE, CHD4, NPAT, USP28, ENGASE, G2E3, PRMT9, UEVLD, SNCAIP, IDE, H2AZ2, PHC1, TAF2, PLEKHA5, PDLIM5, NIPSNAP1, DDX5, SLC9B1, NRAP, RASA1, TMEM259, PDHX, SENP2, HSPA14, CUL5, BBS9, BATF2, GAPVD1, TUB, POC1B, ABLIM3, GMDS, PRR14L, IFT172, ATRX, NAV3, MIA2, DNMT1, RINT1, COG5, LTBP1, PSME4, SYNE1, SUCLG2, CYP20A1, MAP4K4, TNNC2, DOCK7, LAPTM4B, SNED1, PPA1, UBR3, VPS54, ZNF280D, DDX46, MINDY3, CCNI, TBC1D30, KLHDC1, MYOM1, SERPINH1, CNTLN, CWF19L1, PDE4A, RPN1, USPL1, PUS7, AMMECR1, METTL25B, AQR, NAA15, UGP2, XRN1, SLC8A1, TRPC1, MRTFA, GPHN, EYA3, PPP4R3A, ATP2C1, FLNA, FNDC3B, SLMAP, HNRNPK, MICU2, PPP4R1, KANSL3, NDRG2, LDB2, YEATS2, MYH8, PDIA6, ANKRD13A, CHD8, PTH1R, PCNX1, EVI5, DNA2, SLC11A2, DCAF6, DNAJC13, SDC4, NEK9, PPM1K, CCDC88C, SORBS1, SENP1, MAPKAP1, PUM1, RAD21, CTDSPL2, DDHD2, PDS5A, FANCM, RIOK1, ADAMTS6, MYO18B, KCTD9, LARP4, EXOC2, ACTN3, DENND1B, MRPS35, KANSL1L, CLTCL1, MOV10L1, PLEKHA8, AKAP8, DNAH2, SLC39A11, DENND1A, RFX3, HERC4, AP5M1, PDIA5, CAT, LNX1, TTC14, BAZ1B, ZNF12, MRPL44, COPS4, KIZ, KMT5B, EIF4G1, ADGRL2, AKAP6, CDK7, RANBP17, RBFOX1, GDI2, ORC2, NUP160, ABCA9, ZCCHC2, HERC2, FAM13B, SCAF8, NCOA1, RANBP2, TIPIN, HDAC4, ACACA, BPTF, ANKAR, CACNB1, ARF5, UQCRC2, TADA2A, TMEM131, KDM3B, WNK1, STIM1, TMEM209, ZNF236, HADHA, CAPZB, MYH2, EYA1, STK38, KCNH8, MKLN1, VIRMA, ABCC4, ANKIB1, RBM26, KCNT2, RPS6KA6, ATG4C, SEMA6C, TRNT1, CAST, MCTP1, LPIN1, OSGEP, PMS1, IFT22, KDM2A, ARID1B, GNB1, TUBGCP5, WDR83, MIB1, AEBP2, CNOT1, POLA1, SH3YL1, MAN2A1, CCT3, EXOC1, MARK3, SUCO, EMILIN2, SNX5, CHD9, FBXO11, HP1BP3, CRYAB, EXOC5, TRMT13, OLFML2B, PHF8, PC, GKAP1, AGPAT4, NBN, WDR59, RANBP9, MXD4, GRIK5, FHOD3, DISP1, STT3A, TANC1, NPTN, AKAP13, NUDT13, PHLDB2, SLF2, CHRDL1, USP34, MAP3K8, DNM1L, GPLD1, ATRNL1, IFI30, RSPO3, CNN3, XRN2, PIK3C2A, MYO1B, BARD1, MYL2, NALCN, SAE1, MYH1, CARMIL1, COG3, PKD2, MASP1, NQO2, PARP2, TUBGCP4, TMEM62, NOL10, PRDM4, CDC27, SWAP70, LONRF1, AKAP10, NEDD4L, SMARCC2, SLC10A7, GALK2, KL, DHPS, LAMA2, TBC1D23, BLTP3B, SETD5, PARD3, PPP1R37, KIAA0753, EIF5A, PDE8A, PKNOX2, COG2, PPP1R21, ZMYND11, USP15, USHBP1, ABI2, DAPK1, HEATR3, PDE3A, ERI3, CHD1L, FAM50A, TIMM10B, ZNF653, USP40, HELZ, TMEM184C, TOP2B, ASCC2, PDE3B, KDM3A, EIF4A2, A2M, TMCC1, PAN3, GTF2A2, ASAH1, PSMA3, AGL, NPEPPS, DHX40, CHD2, DMD, AUH, SOX6, ORC4, MBTPS1, PTPRM, PIK3C3, SLC25A23, KAT6A, CDNF, PTPN3, EML4, STAMBP, LCMT1, BRWD1, CNOT8, SLC7A8, MALT1, PHF20, TNNT1, LPCAT2, VCP, HDAC9, NDUFB11, CDC14A, GTF3C1, SMG5, MTMR12, CS, VRK1, SIN3A, ZMYM2, CD46, SLC38A6, FBXO38, GTF2H2, IPO13, AGAP1, DBF4, ZNF608, SLC20A2, ACTR3B, AUTS2, AVEN, ERBB4, WDR75, RB1CC1, CTIF, OSBPL1A, TUT4, ARIH1, DOCK9, KANK4, CACNB2, GCLC, USP53, FSD1L, EDC3, NUP214, EIF4A3, DLAT, DES, ITPR2, SCYL3, SECISBP2L, MYBPC1, USP33, SREBF1, RBM23, PREP, SEPTIN10, PSMC2, FHL3, TIMM17A, GFOD2, PPP1R13B, MYOM2, ATP5F1A, AGTPBP1, ANKRD28, STAC3, UBA2, NCOR2, ABRAXAS2, RB1, ASAP2, MAP3K2, ATP13A3, VPS13C, SRGAP2, STT3B, EPB41L4A, TMEM87A, FGD6, KIDINS220, TMEM165, TTN, PRKAR1A, ERLEC1, ST3GAL3, ARFGAP3, UNK, SMARCAL1, NAV1, KLF12, STX8, ATG16L1, PANK1, CLCC1, KAT2B, DOCK11, ENC1, GNPTAB, KCNQ5, HERPUD2, EPHB4, RBFOX3, TRAK2, PROM1, RARS2, MYO1E, AKAP9, SGK1, KDM6A, SMARCAD1, KIF21B, RNF214, IMMT, COL15A1, MARK4, XPO5, DNAJC2, MTREX, SS18, PI4KA, ANKHD1, AFAP1L1, ZBTB49, HAUS5, POLRMT, NCOR1, DCUN1D2, NMD3, MRPL13, STAT1, ACIN1, PHF7, SUSD1, NUP155, PRR11, TRPC4AP, ADCY2, TVP23B, CANX, SHB, SENP6, HECW2, OBSCN, TRIM27, SLC25A11, SLC25A12, MORF4L1, ADAMTS19, TXNL1, PDHB, LRRFIP2, FILIP1L, UBR1, DTD1, ITFG1, PLPP3, DLG2, PDIA3, IPO8, GOLGA4, WDR20, ITSN2, PIKFYVE, BACH2, FER, EGFR, SCLT1, MED17, SANBR, RAD51C, UBAP2L, ARHGAP10, ATP9B, RPS6KC1, NSD1, IQGAP2, CSE1L, PRKDC, KDM5B, CSNK1G1, MYOF, CUL3, REPS1, CCT4, PHF14, CC2D2A, TRRAP, PKHD1L1, EXT2, VPS13B, CILK1, FNIP1, CEP192, TIMMDC1, ADNP, RAD23B, TGS1, RARS1, EPB41L4B, CYB5R1, EIF4G2, R3HDM2, PEX19, VEZT, DOCK4, TMEM255A, DOCK5, MAP3K20, PARL, SSH2, NAE1, MEMO1, EYA4, XPO4, LRRFIP1, MRPL22, NUP133, TOP3B, STXBP3, GANAB, UTRN, SVIL, PRPF3, OBI1, HLTF, WIPI1, ST7L, NUP153, NT5C2, TBC1D4, TRIM37, PPP1R8, FBXO44, RBMS2, SCMH1, SETD3, ECHDC3, LARP4B, SUPT20H, SYNE2, UGGT2, NFAT5, PLXNC1, WDFY3, EFR3B, AMOT, INO80, MYH3, KCNMA1, ZNF235, COP1, NUP98, CTR9, TMF1, UBE4B, PIK3R4, MTM1, ARPP21, ANK3, TASOR, EEA1, SPATS2L, BIRC6, EMC1, BACE2, TULP4, FAM120C, N4BP2, CDC42, SPG21, MCCC2, MAP4K3, ANKS1B, MED14, NDUFS4, DDHD1, TAF1, TTC17, EZH1, ABI3BP, SH3GLB1, UBE3A, RUNX1T1, PAPOLG, OSBP, KIF3A, VAV3, TBC1D19, DMXL1
Column: aging-07-0903-s002.xlsx-Additional_circRNAs-rheMac2_Gene_Name
Caption: led to the further addition of 2,502 circRNAs with at least two junction reads (**Supplemental Table S2**)  List of additional circRNAs included from the deep sequencingList of additional ciRNAs included because they showed two or more instances of junction-spanning reads from the deeper sequencing analysis (100 million reads per sample)

Genes (130): PSMB1, ZFPM2, TPM2, RSRC1, NEMP1, AAGAB, RNF10, TDRD3, XRN2, ARID2, PYGM, ESCO1, LLGL2, DNAJB6, TNPO1, CSTF3, PRIM2, CHSY1, COQ8A, UBXN7, LIG3, ARHGAP10, PIP4K2B, CWC22, TTC19, COG2, FCHO2, RPRD1A, METTL3, MIB1, CDK8, GBE1, PPP4R3A, STX12, SP3, OGDH, SMARCA5, OBSCN, HSPG2, ABCF1, WDR41, ATF1, FBXW4, RPAP2, FBXW7, DENND4B, SCAF8, DENND1A, ECHDC3, BNC2, ATP23, FILIP1L, TNRC6A, AP4M1, MEMO1, BTBD10, SPEG, FAM120A, USP25, FNDC3B, SCLT1, USP33, CHD7, MBNL1, XPO1, ERGIC1, LCORL, TNNI2, ACVR2A, GUCY1A2, ZNF823, TTC13, RHEB, GADL1, APLP2, UBAP2L, DPH1, DYNC1H1, EP300, AKAP9, PHKB, GTF3C3, RBM5, SRF, PRPF40A, FANCL, TNKS, BICRAL, ERBIN, PUM1, NR3C1, GOLM2, VWA8, PAFAH1B1, GPD2, TBCEL, NSMCE2, FUT8, SVIL, TLK2, SLC20A2, RILPL1, ZMYND11, SPART, CTDNEP1, STK3, MORC3, CAAP1, DENND5B, SPPL3, ATP9B, CLIP1, RSBN1L, PICALM, CELF1, VAPB, SCMH1, CAP2, ARHGAP12, COP1, PLA2R1, AP3S2, CBLL1, MYH1, CDYL, CSNK1G3, PSMA5, RERE, PRKCA, DMD
Column: aging-07-0903-s003.xlsx-circRNAs_used_for_comparison-rheMac2_Gene_Name
Caption: million reads. The most abundant circRNAs are shown in Table 1 (full list in **supplemental Table S3**)  List of circRNAs used for assessment of age-dependent changesCircRNAs showing at least 2 reads in 12 or more (>50%) of the 24 muscle libraries were included in subsequent assessments of circRNAs showing differences in expression among the three age groups (Y, MA, O)

Paper: PMC4694061
